Gene lists read by software from the paper's tables and supplementary files (Rummagene). Names were converted to human gene symbols, whatever the organism studied; row order is not kept.

Genes (5): CD19, CD8A, CR2, FCER2, PECAM1
Column: 41467_2026_75960_MOESM1_ESM.pdf-12-Antigen

Paper: PMC13518988
